Paper: PMC10789552
Source: Rummagene, which extracts columns of genes from supplementary tables. Genes are given as human symbols even where the study used another organism, and not in the table's order.

Column: kosfa-44-1-119.nxml-Table_2-Groups1
Genes (5): BAG6, C6orf47, CLIC1, GPANK1, PRB3
